Paper: PMC4062583
Gene lists read by software from the paper's tables and supplementary files (Rummagene). Names were converted to human gene symbols, whatever the organism studied; row order is not kept.

Column: nihms554620.nxml--Cytokine
Caption: on D3, lower MIP-1α/CCL3, and RANTES/CCL5 on D7, and lower IL-17 levels on D21 (**Table 4**)  Summary statistics for cytokine concentrations in cases prior to NEC vs. controls summarized by day of measurementNBDNFTGF-βIL-18MIP-1α/CCL3MMP-9RANTES/CCL5IL-2IL-4IL-17NT-4
Genes (7): IL17A, MMP9, NTF4, IL2, IL4, BDNF, IL18
